Paper: PMC9399131
Source: Rummagene, which extracts columns of genes from supplementary tables. Genes are given as human symbols even where the study used another organism, and not in the table's order.

Column: main.nxml--Inhibitor
Genes (9): C9, C7, C12orf57, SUPT20H, C6, C3, C4A, C2, C5
